Paper: PMC3804564
Source: Rummagene, which extracts columns of genes from supplementary tables. Genes are given as human symbols even where the study used another organism, and not in the table's order.

Column: pone.0078097.s002.doc-0-Gene_Symbol
Caption: with Arithmetic Mean [25]. The TaqMan assays used are detailed in Table S2 of **File S1**  Additional tables S2, S3 and S4. Additional Figure S1.(DOC)  Click here for additional data file
Genes (61): LRRC15, GALNT6, SNAI2, WWP1, PTN, SOX13, ALDH1A3, GDF15, FST, TSPAN13, MFAP5, RSRC1, TWIST1, OGN, CORIN, SCAMP1, TAF9, ITGBL1, CLDN1, PDGFRL, C1QTNF3, GART, PAK6, WNT2, TIMP3, COL11A1, FOXA1, MACIR, NAA35, SMC5, GRP, MMP7, HRH1, COL9A3, EPHA3, EZH2, XBP1, DKK2, SPDEF, BAZ2A, MMP3, RBM25, ERBB3, HTR2B, ACACB, NINJ2, BMPR2, FOXF2, CHI3L1, AGR2, NHERF1, MMP2, GATA3, KRT14, PRKAB2, SPON1, NDRG2, MYO6, TBCA, PITX2, SOX12
